Paper: PMC9590235
Gene lists read by software from the paper's tables and supplementary files (Rummagene). Names were converted to human gene symbols, whatever the organism studied; row order is not kept.

Column: NIHMS1843349-supplement-5.xlsx-Sheet1-Supplementary_Table_S3_List_of_genes_involved_in_RNA_splicing_mRNA_processing_and_regulation_of_RNA_splicing_that_were_significantly_upregulated_UP
Caption: G groups in IOMM-Lee and CH157 cells (Fig. 3D, E) (Supplementary Fig. S3 and **Supplementary Table S3**)
Genes (28): AQR, CDC40, CLASRP, CSTF3, CWC25, DHX38, ESRP2, FMR1, HNRNPH1, JMJD6, METTL14, NWD1, PABPC1, PPIG, PPP4R2, PRX, SFSWAP, SREK1IP1, SRRT, SRSF5, SRSF7, SYF2, UPP1, WTAP, YTHDC1, ZMAT5, ZPR1, ZRANB2

Column: NIHMS1843349-supplement-5.xlsx-Sheet1-Unnamed_1
Caption: G groups in IOMM-Lee and CH157 cells (Fig. 3D, E) (Supplementary Fig. S3 and **Supplementary Table S3**)
Genes (119): ACIN1, AKAP17A, AKAP8L, BCAS2, CACTIN, CDC40, CDC5L, CDK13, CELF1, CELF5, CIRSR, CLASRP, CLK1, CLK2, CLK3, CLK4, CPSF7, CSTF3, CWC15, CWC22, CWC25, DDX17, DDX39A, DDX39B, DDX42, DDX5, DHX38, DHX8, DQX1, DYRK1A, EIF4A3, ERN1, ESRP2, FMR1, FRG1, GPATCH1, GTF2F1, HNRNPA2B1, HNRNPH1, HSPA1A, ISY1, JMJD6, KHDC4, LIME1, LUC7L, LUC7L3, METTL14, METTL16, MPHOSPH10, NSRP1, PABPC1, PABPN1, PCF11, PNN, PPARGC1A, PPIG, PPP4R2, PRCC, PRP4K, PRPF38A, PRPF38B, PRPF39, PRPF40A, PRPF40B, PRX, PSPC1, PTBP2, RBFOX2, RBFOX3, RBM20, RBM25, RBM28, RBM39, RBM4, RBM41, RBM5, RNPC3, RSRC1, SART1, SCAF11, SCAF8, SF3B1, SFPQ, SFSWAP, SLU7, SNRNP48, SNRNP70, SPEN, SREK1, SREK1IP1, SRRM1, SRRT, SRSF10, SRSF11, SRSF2, SRSF5, SRSF6, SRSF7, SUPT6H, SYF2, TEP1, THOC1, THOC2, TIA1, TRA2A, TRA2B, U2SURP, UPF3B, UPP1, USP49, VIRMA, WTAP, YBX1, YTHDC1, ZCCHC8, ZNF326, ZNF638, ZPR1, ZRANB2

Column: NIHMS1843349-supplement-5.xlsx-Sheet1-Unnamed_2
Caption: G groups in IOMM-Lee and CH157 cells (Fig. 3D, E) (Supplementary Fig. S3 and **Supplementary Table S3**)
Genes (6): HNRNPF, LOC102724594, RRP1B, SNRPG, SPEN, TSEN54

Column: NIHMS1843349-supplement-5.xlsx-Sheet1-Unnamed_3
Caption: G groups in IOMM-Lee and CH157 cells (Fig. 3D, E) (Supplementary Fig. S3 and **Supplementary Table S3**)
Genes (105): C1QBP, CLNS1A, CLP1, CPSF2, CPSF3, CSTF1, DAZAP1, DDX20, DHX32, EFTUD2, ELAVL1, GEMIN4, GEMIN5, GEMIN6, HNRNPA0, HNRNPF, HNRNPH2, HNRNPK, HNRNPL, HNRNPLL, HNRNPR, HNRNPU, HNRNPUL1, HSPA8, KDM1A, KHDRBS1, KHSRP, LGALS3, LSM10, LSM2, LSM3, LSM4, LSM5, MTERF3, NAA38, NONO, NUP98, PHF5A, POLR2C, POLR2E, POLR2G, POLR2I, POLR2J, POLR2K, POLR2L, PPIL1, PPP2R1A, PRDX6, PRMT5, PRPF19, PRPF4, PRPF8, PTBP1, PUF60, RALY, RBM15B, RBM38, RBM42, RBM8A, RNF113A, RPS13, RPS26, RRP1B, RTCB, RTRAF, SF1, SF3A1, SF3A2, SF3B2, SF3B3, SF3B4, SF3B5, SF3B6, SNRNP200, SNRNP25, SNRPA, SNRPA1, SNRPB, SNRPC, SNRPD1, SNRPD2, SNRPD3, SNRPE, SNRPF, SNRPG, SNU13, SNUPN, SRSF1, SRSF9, STRAP, SYNCRIP, THOC3, THOC7, TMBIM6, TSEN34, TSEN54, TSLIG3B, TTF2, TXNL4A, U2AF1, UBL5, USB1, WBP11, WDR77, ZCRB1

Column: NIHMS1843349-supplement-5.xlsx-Sheet1-Unnamed_4
Caption: G groups in IOMM-Lee and CH157 cells (Fig. 3D, E) (Supplementary Fig. S3 and **Supplementary Table S3**)
Genes (30): AQR, CDC40, CLASRP, CSTF3, CTR9, CWC25, DHX38, ESRP2, FMR1, HNRNPH1, JMJD6, METTL14, PABPC1, PPP4R2, RBBP6, RBM27, SAFB2, SFSWAP, SREK1IP1, SRRT, SRSF5, SRSF7, SYF2, TENT2, UPP1, WTAP, YTHDC1, ZMAT5, ZPR1, ZRANB2

Column: NIHMS1843349-supplement-5.xlsx-Sheet1-Unnamed_5
Caption: G groups in IOMM-Lee and CH157 cells (Fig. 3D, E) (Supplementary Fig. S3 and **Supplementary Table S3**)
Genes (132): ACIN1, AKAP17A, AKAP8L, ALKBH5, BCAS2, CACTIN, CCNT1, CDC40, CDC5L, CDK11A, CDK11B, CDK13, CELF1, CELF5, CIRSR, CLASRP, CPEB3, CPSF7, CSTF3, CTR9, CWC15, CWC22, CWC25, DDX17, DDX39A, DDX39B, DDX42, DDX5, DHX38, DHX8, DQX1, DYRK1A, EIF4A3, ERN1, ESRP2, FMR1, FRG1, GPATCH1, GTF2F1, HNRNPA2B1, HNRNPH1, HSPA1A, ISY1, JMJD6, KHDC4, KIN, LEO1, LIME1, LUC7L, LUC7L3, METTL14, METTL16, NCBP3, NOCT, NSRP1, PABPC1, PABPC1L, PABPN1, PAPOLG, PCF11, PNN, POLDIP3, PPARGC1A, PPP4R2, PRCC, PRP4K, PRPF38A, PRPF38B, PRPF39, PRPF40A, PRPF40B, PSPC1, PTBP2, RBBP6, RBFOX2, RBFOX3, RBM20, RBM25, RBM26, RBM27, RBM28, RBM39, RBM4, RBM41, RBM5, RNGTT, RNMT, RNPC3, RSRC1, SAFB, SAFB2, SART1, SCAF11, SCAF8, SF3B1, SFPQ, SFSWAP, SLTM, SLU7, SNRNP48, SNRNP70, SPEN, SREK1, SREK1IP1, SRRM1, SRRT, SRSF10, SRSF11, SRSF2, SRSF5, SRSF6, SRSF7, SUPT6H, SYF2, TENT2, THOC1, THOC2, TIA1, TRA2A, TRA2B, U2SURP, UPF3B, UPP1, USP49, VIRMA, WTAP, YBX1, YTHDC1, ZCCHC8, ZNF326, ZPR1, ZRANB2

Column: NIHMS1843349-supplement-5.xlsx-Sheet1-Unnamed_6
Caption: G groups in IOMM-Lee and CH157 cells (Fig. 3D, E) (Supplementary Fig. S3 and **Supplementary Table S3**)
Genes (7): CMTR2, HNRNPF, LOC102724594, RRP1B, SNRPG, SPEN, TSEN54

Column: NIHMS1843349-supplement-5.xlsx-Sheet1-Unnamed_7
Caption: G groups in IOMM-Lee and CH157 cells (Fig. 3D, E) (Supplementary Fig. S3 and **Supplementary Table S3**)
Genes (114): APP, AURKAIP1, C1QBP, CCNB1, CDK9, CHTOP, CLNS1A, CLP1, CPSF2, CPSF3, CSTF1, DAZAP1, DDX20, DHX32, EFTUD2, ELAVL1, FASTKD4, GEMIN4, GEMIN5, GEMIN6, GRSF1, HNRNPA0, HNRNPF, HNRNPH2, HNRNPK, HNRNPL, HNRNPLL, HNRNPR, HNRNPU, HNRNPUL1, HSPA8, KDM1A, KHDRBS1, KHSRP, LGALS3, LSM10, LSM2, LSM3, LSM4, LSM5, NAA38, NBDY, NELFE, NONO, NUP98, PAF1, PHF5A, POLR2C, POLR2E, POLR2G, POLR2I, POLR2J, POLR2K, POLR2L, PPIL1, PRDX6, PRKACA, PRMT5, PRPF19, PRPF4, PRPF8, PTBP1, PUF60, RALY, RBM15B, RBM23, RBM38, RBM42, RBM8A, RNF113A, RPUSD3, RRP1B, SF1, SF3A1, SF3A2, SF3B2, SF3B3, SF3B4, SF3B5, SF3B6, SLBP, SNRNP200, SNRNP25, SNRPA, SNRPA1, SNRPB, SNRPC, SNRPD1, SNRPD2, SNRPD3, SNRPE, SNRPF, SNRPG, SNU13, SNUPN, SRSF1, SRSF9, SSU72, STRAP, SYNCRIP, TENT4A, THOC3, THOC7, TMBIM6, TRUB2, TSEN34, TSEN54, TTF2, TXNL4A, U2AF1, UBL5, WBP11, WDR77, ZCRB1

Column: NIHMS1843349-supplement-5.xlsx-Sheet1-Unnamed_8
Caption: G groups in IOMM-Lee and CH157 cells (Fig. 3D, E) (Supplementary Fig. S3 and **Supplementary Table S3**)
Genes (12): ESRP2, FMR1, HNRNPH1, JMJD6, PRX, SFSWAP, SRSF5, SRSF7, UPP1, WTAP, YTHDC1, ZPR1

Column: NIHMS1843349-supplement-5.xlsx-Sheet1-Unnamed_9
Caption: G groups in IOMM-Lee and CH157 cells (Fig. 3D, E) (Supplementary Fig. S3 and **Supplementary Table S3**)
Genes (43): AKAP17A, CELF1, CELF5, CLK1, CLK2, CLK3, CLK4, CWC22, DDX17, DDX5, DYRK1A, ERN1, ESRP2, FMR1, HNRNPA2B1, HNRNPH1, HSPA1A, JMJD6, METTL16, NSRP1, PRX, PTBP2, RBFOX2, RBFOX3, RBM20, RBM25, RBM4, RBM5, SFSWAP, SNRNP70, SREK1, SRSF10, SRSF2, SRSF5, SRSF6, SRSF7, TIA1, TRA2B, UPP1, WTAP, YTHDC1, ZNF326, ZPR1
